Gene lists read by software from the paper's tables and supplementary files (Rummagene). Names were converted to human gene symbols, whatever the organism studied; row order is not kept.

Genes (11): ABCA4, CNGA3, CNGB3, MERTK, MT-ND4, MYO7A, PDE6B, RLBP1, RPE65, RPGR, RS1
Column: atm-09-15-1278.nxml--Target
Caption: are over 40 clinical trials listed on www.clinicaltrials.gov investigating gene augmentation therapy for IRDs (**Table 1**)  Completed and ongoing gene replacement trials for inherited retinal diseasesRPE65CNGA3CNGB3REP1ABCA4MYO7ARPGRMERTKPDE6BRLBP1ND4RS1

Paper: PMC8421966
